Gene lists read by software from the paper's tables and supplementary files (Rummagene). Names were converted to human gene symbols, whatever the organism studied; row order is not kept.

Genes (14): ELAVL1, HNRNPA2B1, HNRNPK, HNRNPM, HNRNPU, KHDRBS1, KHDRBS3, PCBP1, PCBP2, PTBP1, RBMX, SF3B1, SFPQ, SRSF3
Column: 13024_2017_Article_224.nxml--Gene_Symbol
Caption: we showed that there are differences in protein species binding to our H1 and H**2**  Identifying candidate splice factors interacting with H1 and H2 rs1800547 allelesKHDRBS3ELAVL1PCBP1RBMXHNRNPKHNRNPUHNRNPA2B1aPCBP2KHDRBS1SFPQHNRNPMSRSF3SF3B1hnRNPQPTBP1

Paper: PMC5663040
